Paper: PMC4211891
Gene lists read by software from the paper's tables and supplementary files (Rummagene). Names were converted to human gene symbols, whatever the organism studied; row order is not kept.

Column: pone.0111442.s005.docx-0-Unnamed_0
Caption: were run in duplicate, and three experiments were analyzed. Primer sequences are listed in **Table S1**  Primers for qPCR analysis. (DOCX)  Click here for additional data file
Genes (9): WNT11, LRP6, WNT3A, WNT8A, WNT4, WNT1, WNT3, LRP5, TBX3
